Paper: PMC8654225
Gene lists read by software from the paper's tables and supplementary files (Rummagene). Names were converted to human gene symbols, whatever the organism studied; row order is not kept.

Column: pone.0260876.s001.xls-diff-S1_table_Differently_expressed_RBPs_in_NB_patients
Caption: [FC]|>1.0 were identified, and comprised 166 up-regulated RBPs and 182 down-regulated RBPs (Fig 2) (**S1 Table**)  Differently expressed RBPs in NB patients.(XLS)  Click here for additional data file
Genes (347): A1CF, AARS2, AARSD1, ABT1, ACO1, ADAD2, ADARB2, ADAT2, AFF2, ANG, ANKHD1, APOBEC1, APOBEC2, APOBEC3G, ARHGEF28, ARL6IP4, ATXN2, AZGP1, BAZ2B, BCDIN3D, BICC1, BMS1, BOLL, BOP1, BRCA1, C2orf15, CALR3, CARS2, CDC5L, CELF3, CELF4, CELF5, CELF6, CLK3, CLK4, CLP1, CNOT2, CNOT6, CPEB1, CPEB3, CPEB4, CPSF4L, CSDC2, CSTF2, CSTF2T, CTU1, CWF19L2, DARS2, DAZ1, DAZ4, DDX10, DDX25, DDX28, DDX47, DDX60, DDX60L, DENR, DHX33, DHX58, DNAAF2, DNAJC17, DND1, DNMT3B, DQX1, DRG2, DZIP1L, DZIP3, EED, EEF1A2, EEF1D, EEF1G, EIF1AD, EIF1AY, EIF2AK2, EIF2AK4, EIF2D, EIF3C, EIF3CL, EIF4A1, EIF4E, EIF4E1B, EIF5AL1, ELAVL2, ELAVL3, ELAVL4, EMG1, ENDOU, ENOX1, ERI2, ESRP1, ESRP2, EXO1, EXOSC6, EXOSC7, EZH2, FARSB, FASTKD5, FBLL1, FBXO17, GEMIN6, GSPT2, HELZ, HENMT1, HNRNPA0, HNRNPA1L2, HNRNPCL1, HTATSF1, IFIT1B, IGF2BP1, IGF2BP2, IGF2BP3, INTS2, INTS3, INTS6, INTS7, INTS8, IPO4, ISG20, JAKMIP1, KHDC1, KHDC1L, KHDRBS2, KHDRBS3, L1TD1, LARP1B, LARP6, LENG9, LIN28A, LIN28B, LRRFIP2, LSM11, LSM3, LUZP4, MARS2, MATR3, MBNL1, METTL2A, MEX3A, MEX3B, MEX3D, MKRN3, MOV10, MOV10L1, MRPL14, MRPL22, MRPL23, MRPL38, MRPL44, MRPL45, MRPL46, MRPL50, MRPL53, MRPS18C, MRPS22, MRPS24, MRPS26, MRPS28, MRPS6, MRRF, MSI1, MSI2, MTG1, MTHFSD, MTO1, MVP, NAF1, NANOS1, NANOS2, NANOS3, NCBP2L, NKRF, NOA1, NOVA1, NOVA2, NPM2, NPM3, NR0B1, NUFIP1, NXF2, NXF2B, NXF3, NYNRIN, OAS2, OAS3, OASL, PABPC1L2A, PABPC1L2B, PABPC3, PAPOLB, PARP12, PARS2, PATL2, PCBP3, PCF11, PEG10, PIH1D2, PIWIL1, PIWIL4, PLD6, PNLDC1, POLR2D, POLR2F, POLR2J2, POLR2J3, POP1, POP4, POP7, PPAN, PPIE, PRIM1, PRORP, PRPF40B, PRPF6, PSMA6, PSTK, PTGES3L-AARSD1, PTRH1, PURG, PUS10, PUS3, PUS7L, PWP2, QKI, RANBP6, RAVER2, RBFOX1, RBFOX2, RBFOX3, RBM11, RBM15, RBM15B, RBM18, RBM24, RBM28, RBM34, RBM4, RBM43, RBM46, RBM7, RBMXL3, RBMY1B, RBMY1D, RBPMS, RBPMS2, RC3H1, RCL1, RDM1, REXO2, RNASE10, RNASE11, RNASE13, RNASE2, RNASE3, RNASE4, RNASE7, RNASE8, RNASEH2A, RNASEK, RNASET2, RNF113A, RNF17, RNGTT, RNH1, RNPC3, RPL10L, RPL17, RPL22L1, RPL36A, RPL39L, RPL3L, RPP25, RPS27L, RPS29, RPUSD3, RRP1B, SAMD4A, SAMD4B, SAMHD1, SARNP, SARS2, SECISBP2L, SIDT2, SKIC8, SLIRP, SMAD2, SMAD3, SMAD6, SMAD9, SMG6, SMG8, SMN1, SMN2, SNIP1, SNUPN, SPATS2, SPATS2L, SREK1, SRRM1, SRRM3, SRRM4, SRSF12, STRBP, SUZ12, TDRD10, TDRD5, TDRD9, TDRKH, TEP1, TERT, TFB2M, THG1L, TIPARP, TLR3, TLR7, TNPO1, TNPO3, TOP1, TOP3B, TRDMT1, TRIM56, TRMT10C, TRMT44, TRMT5, TRMT6, TRUB1, TSEN2, TST, U2AF1, U2AF1L4, URB2, UTP14C, YBX2, YBX3, YRDC, ZC3H12C, ZC3H14, ZC3H8, ZC3HAV1L, ZCCHC13, ZCCHC14, ZCCHC24, ZCCHC3, ZFP36L1, ZFR2, ZMAT5, ZNF239, ZNF473
